Paper: PMC5467493 (part 2 of 4)
Source: Rummagene, which extracts columns of genes from supplementary tables. Genes are given as human symbols even where the study used another organism, and not in the table's order.

Column: MOL2-11-696-s010.xlsx-Supp_Table_4-Supplemental_Table_4_TCGA_Table
Genes (10): VEGFA, WNT5B, WNT8B, FGF11, TGFBI, CCNA2, CCNE1, FGF5, DNMT3B, AURKB

Column: MOL2-11-696-s010.xlsx-Supp_Table_5-Unnamed_1
Genes (25): DR1, MAD2L1, CCNA1, MAPK8, SMARCA1, CHST15, RPAP2, ANXA1, BTF3L4, CDK1, NUSAP1, EIF1B, ERCC6L, CDH2, AURKA, FAS, PDGFRA, AEN, CDC25C, GYG2, CASP10, CDC6, CDK15, PTEN, MCTS1

Column: MOL2-11-696-s010.xlsx-Supp_Table_6-Supplemental_Table_6_The_complete_list_of_genes_that_are_up-regulated_by_p53-R273H_in_comparison_to_control_and_are_not_bound_by_273H_INDIRECT_targets
Genes (1796): MRPS24, CKAP5, NKX2-4, RAB39B, OPHN1, TMC1, C3orf70, SCARA3, KCTD16, STX17, SLC6A9, PIK3AP1, AMMECR1, SAA2, PSMC3, DMPK, SLC18B1, SLC25A33, CEBPB, ARHGAP26, C22orf39, MTHFD2, SLC30A3, TRAF4, NTN1, C1GALT1, NHSL3, ANKRD33B, FTCD, IQGAP3, HMMR, SNAP29, PAG1, PFKP, FBXO4, UGT3A2, PLCB4, MEGF8, HINT3, DSP, RFXAP, SPAG1, CENPL, INTS11, ZNF281, ARHGEF4, GFPT1, ARL5B, AKIRIN2, SLC12A6, PFDN2, ARHGDIB, KLF5, B4GALT1, NFE2L2, BUB1, CCNA1, SLC35D2, CDKN1A, DDX50, ZNF280B, ANLN, DNM3, SLC25A15, GSTO2, RPP30, PTGIS, PTHLH, CLTCL1, COL12A1, MBNL3, POLR2A, EML5, KLHL33, SH3GLB1, C1orf198, FHIT, HMSD, STK32A, SLC48A1, ZNF750, PGM2L1, PLEKHG7, TBPL1, MIS18A, MPZL1, GSDMD, DNHD1, NDC80, PRC1, ERO1B, ROR2, KCTD15, SPINDOC, PSMG1, ZYG11B, PYCR2, MTMR8, WT1, ADCY4, SHROOM3, ESRP1, N4BP3, DOCK8, DEPDC1B, PREX1, ATG4C, NFKBIE, PEA15, NUCKS1, PPIAL4C, NANOS1, TRAPPC6A, AIMP2, SH3GL3, RSKR, CD55, RAB20, FRA10AC1, CARS1, EID3, NECTIN2, UGCG, SNRNP48, DBF4B, G6PD, BID, HYPK, TCOF1, NOL8, ASPHD2, ALDH9A1, SNAPC5, CD302, CEP135, BICC1, ZNF106, ASB9, ITGA3, DPPA3, CORO2B, TAF12, IKBKE, ARF3, BEX4, FADD, BRCA2, ISL1, ANKRD1, SDC4, SGO2, LGALS3, HORMAD1, MPP7, DRG2, PANK3, TMEM61, ELAC1, ZNF568, PRICKLE2, ZNF697, SGO1, MRPS18A, FTSJ1, NME7, PSMA4, GALC, ARPC5, TMEM216, CRYGC, CSRP1, ACP6, ANKH, INTS6L, EGLN1, JPH4, TMEM25, STK33, PLEKHG1, LAMB3, LPIN2, MEIS3, PPP2R2B, TET1, PHC2, CMSS1, SPDL1, MFN2, ERN1, PDGFRA, BLOC1S3, OGFRL1, DMBX1, C15orf61, RAET1E, SLTM, EAF2, NUDT19, TBC1D10A, FOXN3, BEX5, ARAP2, ARHGAP10, AFAP1L2, FLAD1, NUDT11, LIN9, KPNA3, BTRC, JAZF1, KYNU, PSMD11, ANAPC11, CDK8, PSMD13, PLCL2, TEKT2, RPS27L, SPAG5, TTC4, GFPT2, KIF23, ZNF280C, KRT79, NKX2-3, FASTKD1, CYTH4, ZNF20, MMP7, ACSBG1, ITPR1, FGF21, MMP19, AATF, GPATCH2, PAICS, PSME4, NOSIP, RIPK2, GFI1, DRAP1, PRPS1, AKAP7, CHRNB4, ADAMTS12, PROSER1, CPNE8, PRKCA, CDH2, ALOX5AP, DKC1, CCDC186, NRG1, TP53BP2, ZNF296, SENP1, SLC9A1, NRIP1, ALDH1A2, ACTA2, AURKA, F11R, OCLN, ATP2A2, RHNO1, FOXB1, DOK3, GPR137B, DR1, UBL3, GLUD1, S100A16, MARK1, ETV7, FAM149B1, CRPPA, COX6B1, ZNF112, GSX2, PDGFA, TPM1, REPS2, SFRP1, CCDC18, MATN3, PPM1E, CDRT15L2, LRRC14B, NINJ1, SPIRE1, PTPRU, HDDC3, POU6F2, GLUL, CPSF2, CPNE4, RAB17, GABBR2, TAC1, G0S2, ERCC6L, PJA1, FBLN5, DDIT4, NRIP3, NEDD4L, EDDM3B, CYCS, FMO4, SLCO1B1, SDE2, EIF3M, HOOK1, TFE3, BLVRA, DENND2C, LY75-CD302, MAP1B, COX18, ADGRG6, MYO6, ACMSD, ZYG11A, AQR, PPIH, CCL3L1, EMB, CMIP, GPI, SPPL2A, BHLHE40, CDK1, LCOR, UFD1, RTCA, TDP1, TP53, GLI3, IL34, COQ5, FBLIM1, RAC1, CKS2, SNX24, MYRIP, ADARB1, RBM20, GLYCTK, DCUN1D5, FEM1B, EXOC6, OBI1, CHAC1, PHF14, ETV4, GARRE1, CCAR1, COL4A2, DDR2, PLGRKT, FOSL1, DOCK11, COG3, WDFY2, PDCD11, SRBD1, TTC39B, IFIT5, PRPSAP2, PLAT, PIGO, CHST11, POLD2, LSR, PRR11, TTC13, PPP1R15A, PCK2, MKI67, GPN3, SMARCA1, FAM107B, SLC6A15, TMEM201, STARD4, CCT2, GDF15, DAB2, ESPL1, PINX1, PLEKHA7, SRP72, ST6GALNAC3, SEC61B, LIN37, SRXN1, MSI1, RHCE, JPH1, SLC41A1, PTTG1, MDFI, RASAL2, RABGGTB, PTEN, NIBAN1, STX3, PAPSS2, MORC4, AGRN, DDIAS, TRAP1, GALNT18, MRO, EVA1C, CENPE, BOD1, ANKRD27, LMOD1, CGGBP1, PTAR1, MEST, SERINC2, AFG3L2, CD274, UBE2NL, IL2RG, ILF2, MPP1, NUDT15, P2RY2, SLC67A1, HTATIP2, ZSWIM6, KIF4A, CDIP1, HBEGF, NUAK2, SLC7A5, MLLT11, CKS1B, PPP1R1C, EDEM1, LRRC28, RRAGD, GRAMD2A, SPEG, TSNAX, ASRGL1, MICAL2, ARNT2, PRKACB, NNT, NEIL3, ACTMAP, HECW2, PROKR1, INPP1, QNG1, TMEM14B, VAMP7, PSRC1, DMTN, BACH2, ENOX2, PLAAT1, ISOC1, MESP2, LMO4, RNASE3, CTH, CDKL4, PELI2, PSAT1, CD96, SLC2A1, MBNL2, CASZ1, NEDD1, LHFPL6, HOXB9, DNMBP, JCAD, METTL5, PIF1, RFC3, CYP1B1, APOE, CACNA1F, RNF24, DDX52, ARL14EP, SH3BP5, CCT8, KBTBD8, ZNF711, FAM168B, SRGAP2, ATG13, LPAR1, CYP20A1, NRAS, SAE1, FAM110D, GTF2H2, ME1, CCZ1B, CHAC2, CCDC181, FSTL1, BTBD19, RPS4Y2, ENTREP1, THEM4, KISS1, SLC22A23, CA2, MACF1, APIP, DCHS1, SPOCD1, DLGAP5, LRP8, LAYN, RNF216, OGDH, CALCB, TGFBR1, PCDH19, ZNF592, CHCHD4, DOP1B, SAR1B, CAPN2, CENPH, STIL, UTP15, BLMH, MAP6, COP1, GBP3, CAMTA1, GLRX3, SIM2, AXIN1, PTS, NCBP1, TNFRSF11B, LAMTOR2, RHOBTB3, ENTPD7, FHL1, FABP5, RUMY4, DMWD, DHCR24, MBP, MRPL50, BEST4, SACS, SLCO2A1, LYSMD4, MCF2L2, TMEM255A, ALG13, PRSS35, XPNPEP3, SRGAP2B, NMRK1, TMSB4X, SALL3, ATG4A, FAM120C, ASGR1, RANBP1, TMSB4Y, HK1, HENMT1, AGPS, EGFLAM, TMTC1, ACSS1, CCDC126, EXOSC1, TMEFF1, PRMT3, ADORA1, TSHZ2, MAP7D3, OLIG2, ZFAND6, TIPE3, C9orf153, HOXB13, WDR62, IL6R, BTBD8, RUMY2, LYRM1, PROSER2, ULBP2, GPR4, FAM20B, FAS, SLX9, HSFX1, KCNH1, KIF18A, EXOSC3, FLI1, TAGLN2, ARHGAP42, EAF1, CADM4, RNASEH2B, CHUK, MMS22L, C17orf75, NKX2-5, SLIRP, DOCK2, HMOX2, AP4E1, STOX2, GPR157, IRAK4, PSMC1, RPAP2, RASL11B, GLI2, RPF1, ZNF30, RAB12, ORC1, MRPS16, SMOX, FBLL1, BCAS2, RBPMS2, ARHGEF6, HELT, PRR13, GALNT2, DYRK3, RAP1A, QPCT, CYP1A1, ZNF146, PLK3, QKI, FHAD1, SLC35G1, GPC5, CHST4, KCNS3, CARD10, SLC25A25, UBASH3B, OLFML2B, FAM222B, SPC25, RAB3IP, CLCN5, IFT46, C1orf210, FAM81B, CCR4, PSMB8, HHEX, TXNRD1, RAB33A, PAQR5, MYZAP, CPAP, HADH, CAVIN1, IGF2BP1, NUDT1, CEP170B, AHSG, TMEM232, PMM1, PTCD2, RFESD, PARK7, SUPV3L1, RIOK3, ABCA4, AMPD3, JOSD1, ZSCAN10, ZNRF2, FIRRM, PARVG, PRRC2C, OR3A1, ARIH2, KRT18, NPM3, CDC42EP1, JUP, PSMA1, SLC40A1, CWF19L1, SPSB1, UCP2, CUTC, ZNF566, ANXA1, MOV10L1, SH3RF1, TANK, STC2, ZCCHC24, HARBI1, CCN2, BYSL, ABCG2, MPHOSPH6, USP11, ZNF385D, MAMLD1, NAALAD2, CSRNP2, RGS2, H3-5, IL22RA1, HNRNPAB, RNMT, MAML2, ASPM, LAMP3, RHBDL3, FAM43B, DDI2, SYT12, CCT5, LYRM7, STN1, ATP5MC3, EEF1AKMT1, FBXW4, HOXC13, ZC3H14, TRAIP, ZNF275, FAM181B, REST, LRP5, OXCT1, EHD4, PPP2R1B, DIAPH3, LGR6, F3, MAST4, CRIM1, XRCC4, DNAJC24, AUNIP, SESN3, ANXA7, PPIL6, TMC7, CEP76, RFTN1, SESTD1, OR2A4, IL1RAP, ABCC4, KLHDC7B, ARHGEF35, ITGB4, STARD8, RRP12, DHX32, PCLAF, TIMM44, CLGN, SNX5, NEK3, MTF2, NCF2, ZNF620, STK17B, RTN4IP1, GAB2, MTSS1, ABCC12, IGSF9, LACC1, AFAP1L1, HAUS2, RCAN3, LOXL2, ODR4, BPNT1, LYPD5, EFCAB11, WRAP73, CKAP2, ARL4D, COL24A1, NDUFAF2, EXPH5, MRPL39, LTBP1, ZNF383, PLEKHA4, SIPA1L3, MED8, EEPD1, MAP10, GALE, SNAPC1, ALDH18A1, KLRC2, NOP10, CD74, TAS2R38, FZD9, CENPW, WDR26, PLEKHH2, ZBTB7C, MCM8, SP100, MYCBPAP, CCDC34, CCDC69, ATP1A1, ELL2, BMP2K, CBR4, NPAS1, LYPLAL1, NOLC1, METTL8, SLC43A1, RRP15, SACK1G, KCTD13, MOXD1, LEAP2, GBP2, MAPK6, CFAP92, PRKAB2, MTCL1, PNO1, C2CD3, MSRB2, SGPL1, TIMM9, PLCD3, PTBP3, SOWAHC, MAD2L1, NYNRIN, SHMT2, MEIOC, SCHIP1, ARHGEF5, XRRA1, RADX, EPAS1, PSENEN, RANGAP1, IL20RB, PHACTR1, ZSCAN29, SHC1, GNB1L, METRNL, AGTPBP1, ZNF45, TAX1BP1, NLRP2, NPC1, IL7R, ENPP2, KRT7, HAUS1, ZNF853, GMDS, PRKRA, TPMT, SASS6, GATA3, RASGRF1, PKP2, MFSD2A, HCK, OSTF1, LRRN1, MGLL, GDA, UBQLN1, GJA9, PALM2AKAP2, IGFBP2, CIAO2A, TNFRSF12A, TMEM59L, KDM6A, ATRNL1, RAD51, C9orf72, DSG2, CCDC15, INCENP, MPPED2, KCNT2, MUC12, CEP85L, CDK15, SKA3, KLHL9, GALNT6, SELENOS, CECR2, CDR2, NHSL2, CCN1, SPINK2, PLEKHA5, TAFA4, CLTRN, HDAC7, SIPA1L2, HAX1, MRPS10, PSTPIP2, GJC1, ESCO2, FLNB, CORO2A, RRAS2, ZNF382, PPP1R2, PCBD2, RASGRP1, RUMY1, TRIB3, VASP, CCNH, SLC1A5, PTPRG, LOXL4, LMO2, PRKAR2A, NFIL3, RTN4, PTGR1, DMAC2, GAGE1, ASNS, LSM11, SGCG, TNKS2, CMC4, SERPINB8, CHCHD6, SPTLC3, FHL2, ING1, AJUBA, PUM3, NSMCE3, GRK3, ITGA5, CEP128, ANP32D, AREG, SECISBP2, PAQR6, DDX21, MLNR, YAF2, RNASEL, CHRNA7, ZNF503, KCTD20, CC2D2B, EIF4E3, C7orf25, PUS7L, PKD1L2, SLF1, FBXL18, SFXN1, CCSER1, PLAC8, GCNT1, SLC22A31, LRCH2, PLCG2, GTPBP2, EPHB2, DLAT, FNDC4, AP1M2, ST8SIA6, CYP2S1, OTOP1, RAB42, SLC20A1, NQO2, PTGFRN, LACTB, PPP2R5C, MICALL1, SLK, ZNF526, CATSPER1, ARHGAP25, PVR, CCDC149, SKA1, SPTBN2, SNRPD2, SERPINB9, SERPINE2, CCDC50, NUF2, RBKS, PRDM1, PPM1B, ANGPT1, CCDC138, SPESP1, ARHGEF10L, MAGEL2, ANXA3, RBBP8, BLM, RAD18, PM20D1, RUBCNL, ASCC1, MTX2, DNAJC6, RNF2, BTBD10, URI1, RAB40A, TCF24, CCZ1, IGSF11, RBM8A, ARHGAP24, R3HDM4, TTC39A, PLK1, ADPRH, LRRIQ3, ABHD5, NFKBIB, ARL3, PDCD2L, BDKRB2, PLEK2, TRABD2B, MFAP2, LRATD2, EPCIP, PPME1, LRRC49, HCN4, NES, PPM1G, TMEM147, LYAR, DYSF, SMARCA2, ERAL1, ERCC2, RNLS, BNC1, THSD1, WAPL, TIMM17A, XPR1, LVRN, RUMY3, STK40, FRMPD3, THNSL2, COTL1, GBX1, UBE2S, H2AZ2, VRK1, ZBTB8B, MYO1D, RCSD1, LIN7C, RPS19, DLL3, ADAMTS9, STXBP2, GGN, AK5, MUC19, DDX3Y, CEP104, TM6SF1, GUF1, AIFM3, PPL, GPR87, GPHRB, UBE2D2, ZNF311, SESN2, LDLRAD3, LASP1, HACD1, TTBK1, NRP2, APBB2, IPO5, SSU72, IL32, PRELID2, PDRG1, TNFAIP2, DAGLB, GDPD1, SHKBP1, MITF, C14orf39, FLNC, SIMC1, TNFRSF10B, HAPSTR1, TSPAN7, ZMIZ2, BEX2, MAP2K3, VPS13A, GFRA1, C11orf96, SELENOI, CGNL1, SAMD8, CYTH3, MCTS1, CLIP4, EPHA2, BOLA3, NHSL1, GSR, AVL9, EIF2B3, SIAH2, RAX, PAM16, MARCHF5, HIPK2, VSTM1, RGPD3, SCNN1A, PCSK5, LAMA2, SCML1, STX11, HOXA1, NKX6-1, LONRF3, CALHM4, ZNF286A, STON2, ROPN1L, ISG15, CNTRL, EIF6, CNTFR, TULP2, SH3RF3, SIRAL2, GTF2H3, SCARF2, YES1, NPL, RMI1, SGTB, PRKCD, SERTAD1, WIPI1, DNAJC12, TRIM38, PYROXD1, EXOSC8, SPRTN, IL12A, MIIP, POLR1G, KCNJ14, ADRB1, NUDT17, C12orf75, CLDN10, SLC25A17, MTHFS, DHRS7B, NIT1, ABCC1, NXT1, RAP2A, KIF5C, CYSTM1, CEACAM19, CPT2, PIR, XK, LAT2, FIP1L1, RUSC2, COL16A1, SHB, SOWAHA, HSPB3, SPHK1, LIG3, SNX11, ZMYND12, GOLGA6L9, TKT, NSFL1C, B4GALNT3, TMOD3, GNG12, NHS, IFIT3, ABITRAM, NUP58, MID1, CCNB3, PTX3, ZNF22, RBAK, HPRT1, NUP210, TWF1, TGDS, BLVRB, MAPKAPK2, TMEM163, RASGRP3, CREB3L2, PMM2, TIMM23B, SNRPA, TJP1, SLC22A15, DRP2, EDARADD, PGD, CEP57L1, BZW2, MTUS2, PCGF5, ARF1, SLC35A3, GRK5, NSUN7, ZNF609, PARVA, PCBP2, PPIAL4A, GTF2B, NIPSNAP3B, CNIH4, DSC2, IDH3A, SLC25A28, SAA1, RELB, FBN2, BATF3, PITX1, KCND3, SLCO1A2, ARX, EFCAB10, SLX4, PLCH1, FAM110B, MYPN, TAF9B, TIMM10, CNR2, HS3ST3A1, NHLRC2, LPAR3, NIFK, BCL2L12, TRIO, CHP1, IREB2, CASP10, GSDME, DIMT1, EFEMP1, CCSAP, ALPK2, MAD1L1, CHRNA9, GSKIP, GSTA4, TUBE1, SDHAF3, TTC9C, ELF4, FRY, AMOTL1, PRMT6, ANP32E, HMGA1, LDLR, USP31, DUSP23, TLCD4, C11orf68, TLR2, UQCC3, DACH2, SUPT20H, BEND7, FYN, TAMALIN, CBL, ACTN1, PIBF1, LBX2, VSTM4, CEP120, MOSPD1, MOB3B, NDST1, BTF3L4, HSFX2, ACAT2, XPO6, MGST1, GYG2, ARHGAP23, FHL3, FRAS1, NIPAL1, SWT1, TUBB2B, ZNF326, SYDE2, CAMK4, PHLDA2, CSGALNACT2, WDR74, AKNA, GTF2A2, USP54, ATP11B, ZUP1, FOSL2, SELPLG, CLEC16A, ENTPD1, LIPE, STAC, DUSP4, PDHX, PTPN20, MAPK8, FAM135A, GPR85, NID1, CRACD, MAEL, DPYS, CCDC28A, IRF5, EEF1E1, LEO1, INAVA, TSTD2, CHST15, PAPPA2, BMS1, HPS5, HLCS, DESI1, GGCT, GRIA3, ALAS1, CDC25A, EZR, AUH, MTMR6, CTNNAL1, STK26, HSPG2, C1QTNF9B, CLDN3, FURIN, GRPEL2, PIM1, RAB3GAP2, FGF2, ANAPC4, CHIC2, DUSP15, NRN1, ATAD1, SLC10A4, PDXK, RCAN2, EIF3J, YIPF4, DTD1, FAM149A, DTNA, TNC, FGD6, CASP8, SMCHD1, TAF15, AEN, EMC7, CDC6, TIPIN, WNK3, SLC7A1, CHAMP1, DDIT3, ECD, VEPH1, SHMT1, MED12L, GART, ABTB2, YARS1, SHROOM1, RND2, TDRKH, PDE2A, TMEM38B, PP2D1, FDX1, PTPRM, TSPAN5, TTC7B, ZNF404, SLC38A1, USH1C, FLVCR2, BLOC1S5, PACSIN2, ITPRIP, MYO5C, U2AF1, CENPP, CCDC9B, RNF115, TJP2, MRPS12, PLAAT3, CYB5R4, GRK4, BARHL2, POLR3K, C12orf56, FMN2, TIPARP, CDC45, KRT34, EPHB6, TERB1, RPUSD3, ITPKA, MZT1, MRPL17, SYBU, NDRG1, TYSND1, LIN28B, PPAT, UTP6, SEH1L, KIF27, CTSL, MYO5B, SMAP2, SIRT1, PTPMT1, XRCC1, IGFBP3, C21orf91, MDGA2, CCNF, PRR15, GORASP2, AMOT, PPA1, RUVBL2, PAAF1, KLC3, MMP10, APLF, CREB5, KRT78, GNPAT, RFK, GTF2A1, TUFT1, TTC27, PPP4R3C, SCAF4, UPP1, PTPDC1, LCP1, MAPDA, RORA, RBPMS, CTPS1, ENAH, ZPR1, COBLL1, ACOT7, SNRPB, MAP3K1, C9orf85, REXO2, BDKRB1, PRDX6, POLR3C, GLP2R, TMEM62, CYP39A1, FST, ZNF385C, EMILIN2, EEF2KMT, COLEC12, PSMA5, NCAPH, TICRR, CTNNBIP1, CACHD1, BORA, GOLGA8M, CFAP58, HECTD2, GOLM1, KRT80, TTK, OR8D1, ITPKC, MCAM, HIC2, BMP2, KCNK15, GADD45A, SMTN, MAMDC2, COL9A2, FAM221A, FAH, HDX, PER3, ZBBX, IPO7, RCC2, KRABD5, NCKAP5, TAGLN3, ZFR, FUT1, SLC7A11, RBM41, GMPS, ADAMTS15, SLC35F3, ZNF518A, RBM24, ASAP2, ATF3, CDS1, SMG7, FSBP, ACSL4, IDH1, HNRNPA1L2, DCLRE1B, CLMN, POP7, NALCN, GHITM, FLNA, ASF1A, CRIPT, CCDC82, CLPX, CSTF2, EHHADH, DENND2A, ZNF488, SLC31A1, DUSP14, PSMD14, H1-10, EBNA1BP2, PURA, ERMARD, HROB, CDC25C, RNASE1, CERS5, FAAP24, ABHD17C, GOT1, IGFBP6, MID1IP1, CCDC59, SLC4A4, GCNT2, PLEKHO1, MRPL20, KIF21B, MYCL, RGS3, LGALSL, H3-3B, NDUFAF4, ZNF215, CRHR1, TTC9, TCN2, MMD, LARP6, ATG101, FAM220A, PCNX2, PRDM5, CASP9, ITGBL1, PHF6, HNRNPH3, OXNAD1, CCNJ, SNTB1, LIF, TRIM44, SPN, SLC28A3, BUB1B, NUSAP1, LAMA1, GLRX, DNAJA3, CCSER2, PSPH, GSTO1, STRA8, DGKH, ACER3, VMA21, ZNF185, SAMD9L, CCDC68, SLFN5, CASK, XBP1, TMEM11, LANCL3, MYL12B, POLR2I, BAMBI, DUSP2, LETM2, SHOC1, BCKDHA, SHE, DNAJC1, GPC2, POLR2D, SH3BGRL2, ENDOD1, SMIM13, DEPDC7, RFC4, STK24, ADPRM, H1-0, USP44, KIF14, SLC5A1, KDM7A, DCLK3, USP27X, ARID3B, ALPK1, RNASEH2A, BCL6, SPECC1L, DGKE, ARHGAP20, TRNP1, RTKN2, SERPINE1, MICU1, CCL3L3, NANS, TBC1D30, PSORS1C2, SH3BP1, NEFL, SLC45A3, INTS6, TES, TSPAN6, ZWINT, USP7, RPA3, GSK3A, ANXA2, WWOX, PRKAG1, STARD3NL, UTP14A, SNCG, SH3TC1, CCDC178, DENR, IRGQ, OSBPL6, TBC1D12, CEMIP2, CDCA2, TMEM41B, ASS1, COL2A1, RAD51C, MARCHF1, ANKS6, CX3CR1, RAB38, PPHLN1, GTF2F2, NUP62CL, MAFF, BEST1, NOCT, C9orf40, MOCOS, NARS2, SCN9A, ZNF222, CXCR4, WIPF1, LONRF2, CHST2, ANPEP, DHRS2, LIPT2, DPY19L3, DBF4, AIFM2, CADM2, VANGL1, ANGPT4, GCAT, MYBL2, ZNF576, MTURN, RABEPK, SMG9, SLC1A4, EIF1B, NKAP, PGBD5, MIOS, DNAJB12, ITIH5, PHGDH, LBH, PGM3, ZWILCH, PCED1B, RBP7, UCHL3, MILR1, PPP1R16B, SH3RF2, USP18, LSM12
